Paper: PMC9776433
Source: Rummagene, which extracts columns of genes from supplementary tables. Genes are given as human symbols even where the study used another organism, and not in the table's order.

Column: cancers-14-06252.nxml--Gene
Caption: gene studies, prediction models based on SNPs, or Genome-Wide Association Studies (GWAS) [82] (see **Table 2**)  Single nucleotide polymorphisms are linked with skin radiation-induced fibrosisATMDNMT1TGFB1XRCC1XRCC3
Genes (5): XRCC1 XRCC3 DNMT1 ATM TGFB1
